Gene lists read by software from the paper's tables and supplementary files (Rummagene). Names were converted to human gene symbols, whatever the organism studied; row order is not kept.

Genes (5): AQP1, CD14, CD4, CD8A, ITGB2
Column: microorganisms-11-02620.nxml--Antigen_Ab
Caption: measuring CD11b. The phagocytosis and oxidative burst were measured with opsonized E. coli bioparticles (**Table 1**)  Antibodies used in flow cytometry and their supplierCOCD4CD8CD14CD18CD205CD3CD11bPhagocytosis

Paper: PMC10673549
